Paper: PMC7646904
Gene lists read by software from the paper's tables and supplementary files (Rummagene). Names were converted to human gene symbols, whatever the organism studied; row order is not kept.

Column: mmr-22-06-4763.nxml--Gene_name
Caption: in at least three separate analyses. The sequences of gene primers are shown in **Table I**  Primer sets for reverse transcription-quantitative PCRCTGFCOL1A1DKK3NeuroD1ASCL1DCXMAP2GAPDH
Genes (7): ASCL1, CCN2, COL1A1, DCX, DKK3, GAPDH, MAP2
